Paper: PMC10140566
Source: Rummagene, which extracts columns of genes from supplementary tables. Genes are given as human symbols even where the study used another organism, and not in the table's order.

Column: fgene-14-1118889.nxml--Gene
Caption: 0.01, 138 DNA damage repair-relevant genes were significantly linked to OS of gastric cancer (**Table 2**)  Prognostic DNA damage repair-relevant genes with p ≤ 0.01 across TCGA-STADCOLEC11DOK6IGFN1CNRIP1BICC1PCDHGA12NPR1NRKELANEDCLK1FGF7EFSRNF217PDE2ACNTN4LAMA2AKAP12SLIT2CLIP4DEPP1AKT3RERGDCNNAV3PTGFRPLCXD3NCAM2DOK5C11orf96FAM110BASPAGLP2RGEMABCA8ITGBL1GUCY1B1FAM229BCOPZ2COLEC12ABCC9GGT5ZFPM2SCUBE2MID2FABP4HGF
Genes (46): RGS4, GALNT15, THSD7A, FBXL7, SVEP1, STK32A, PDE1B, SNCG, KCNT2, PAPPA2, GNG11, APOD, FLRT2, GHR, SORCS2, ZNF521, EBF2, EFEMP1, PRICKLE1, BRME1, GLT8D2, MPO, ADAMTS1, GDF6, BCHE, KCNJ8, PIP4P2, PLCL1, PAMR1, CYTL1, ITIH3, ARMCX1, TCEAL7, SLC7A2, CNTN1, NUDT11, IGFBP7, ERG, GPX3, RECK, RTL8B, ARMCX2, CD36, PHLDB2, CPZ, EDNRA

Column: fgene-14-1118889.nxml--Gene_1
Genes (46): PLPPR4, STEAP4, LUM, MICU3, JAM3, SLC22A17, LRCH2, FREM1, ABCA6, FRMD6, ABCA9, NAP1L2, LHFPL6, MMRN1, FERMT2, PLXDC2, MEOX2, PRKD1, NALCN, THPO, RASSF8, OMD, C1QTNF2, MCC, MYB, CHRDL1, ROR2, CDO1, CRTAC1, PDE1A, MAGEA11, ASPN, PRSS23, BEX4, DYNC1I1, RBMS3, ADGRD1, SERPINF1, KLHL4, CAV1, FIBIN, MAGI2, FSTL1, TF, PCDHB4, HEYL

Column: fgene-14-1118889.nxml--Gene_2
Genes (46): LAMA2, GLP2R, C11orf96, NRK, AKT3, ASPA, FABP4, FAM110B, SCUBE2, NPR1, DOK5, RNF217, DCLK1, ZFPM2, PCDHGA12, ABCC9, GGT5, BICC1, COPZ2, FGF7, CNTN4, PLCXD3, FAM229B, MID2, PDE2A, GUCY1B1, EFS, DEPP1, RERG, IGFN1, PTGFR, DOK6, HGF, ITGBL1, AKAP12, COLEC11, NAV3, COLEC12, ELANE, CNRIP1, CLIP4, SLIT2, NCAM2, ABCA8, GEM, DCN

Column: Table1.XLSX-Sheet1-ABL1
Caption: Click here for additional data file
Genes (441): ANKRD44, ACD, PPP4R2, GEN1, XPC, RAD17, PBRM1, TOP2A, UPF1, FANCC, SPO11, BAP1, ATM, H2AX, RAD23A, PPP6C, VCP, SMUG1, DLGAP5, SMARCA5, ATP23, PPP4C, BARD1, POLE2, EYA3, HMGB2, TENT4A, ATRIP, BAZ1B, SMARCC2, TEP1, TNP1, ATXN3, ERCC8, PPP4R3B, HFM1, BCAS2, SMC1A, CCND3, RECQL, RAD51C, TCEA1, UIMC1, ACTR8, FANCD2, GTF2H5, MCRS1, SMARCE1, MMS22L, PAXIP1, SFR1, CDC25A, NPM1, MEN1, GADD45A, CDKN2D, TIMELESS, NHP2, NSMCE2, RFC4, COPS7B, CNOT7, SMARCB1, ABRAXAS1, LIG3, WDR48, SMARCAD1, SUMO4, RAD1, TINF2, UBE2N, POLK, INO80E, RUVBL1, BTG2, H2AZ1, POLD2, ACTR5, HELQ, TDG, SMARCD1, FAN1, TERF2IP, CCNO, GADD45G, ASF1B, BRCA2, SIRT1, TOP3B, ARID1B, XRCC4, DUT, WRAP53, RECQL5, XRCC1, BABAM2, PLRG1, LIG4, UBE2V2, CDC25B, POLD4, HLTF, PER2, POLA1, RAD21, RMI2, MGMT, PPP4R4, UVSSA, CCND2, NSMCE1, STAG1, TERF1, CDKN2A, POLD1, PIAS3, RDM1, STN1, RAD23B, WRN, MDC1, INO80C, AMN1, TP53BP1, PPP6R3, CDK7, ELOC, MTOR, APTX, POLR2G, RAD51, SUMO2, RFC2, MSH3, CCNA2, CTC1, XRCC2, RAD9A, POLB, POLE3, APLF, SMARCA2, TEN1, GTF2H1, SMARCC1, NCAPH, TRIM28, REV1, TP53, EME1, TONSL, SMC1B, RNF8, PRKCG, TYMS, NCAPD2, HUS1, MSH2, RAD9B, EME2, COPS4, CRY2, MLH3, NCAPD3, RIF1, FANCB, NEIL1, XAB2, SMARCAL1, RAD51B, COPS3, RAD18, POLR2F, RRM2, TIPIN, PDS5A, BRCA1, ZSWIM7, RUVBL2, INO80, CCNE1, MSH6, DDB1, POLR2D, DNA2, LIG1, ACTL6A, BAZ1A, POLQ, PIF1, NSMCE3, TP73, RASSF7, RTEL1, ELOA, PIAS2, TFPT, MMS19, PRKDC, NEIL2, DKC1, MRE11, USP1, FANCM, FANCI, POLG, POLR2B, NCAPH2, EID3, UBE2V1, POLE4, GTF2H4, ZRANB3, CHRAC1, ERCC3, POLR2C, POLG2, PARP4, RPAIN, OGG1, FBH1, CHEK2, CLSPN, REV3L, TDP2, POT1, PRPF19, TERF2, COPS5, CCNB2, SUMO1, SMC2, XRCC5, POLE, RAD52, POLR2K, MAD2L2, UBA2, CDK4, SWI5, PIAS1, RFC5, EXO1, STAG2, XRCC3, PPP6R1, MUS81, TOP3A, FANCG, UBA1, CDKN1A, TRIP13, PARP2, SOD1, PALB2, CLK2, BRCC3, POLI, PARPBP, ATR, SMC4, NABP1, PIAS4, SLX1B, SLX4, GPS1, CCNC, TNKS, BRD7, COPS2, POLR2J, INO80B, RAD54B, UBE2T, RBX1, UBE2I, PPP6R2, FANCA, HINFP, ALKBH3, SMC5, RAD54L, RPA1, MSH4, PRMT6, FAAP24, ARID1A, MBD4, RPA3, FANCF, GTF2H2, CHAF1A, POLR2E, PARP3, TERT, MSH5, DCLRE1A, TELO2, POLN, CUL4A, POLR2L, ASF1A, CDK2, POLH, POLL, TOPBP1, NCAPG, DNTT, CCNB1, CUL3, PCNA, YBX1, SMG6, CHEK1, CCNH, MVP, PDS5B, TOP1, ATRX, NFRKB, DCLRE1C, DMC1, PARG, POLR2H, SHPRH, FANCL, COPS6, TTI1, NABP2, ALKBH2, WEE1, RAD50, INO80D, PMS1, KAT2A, DDX11, FANCE, UBE2NL, TTI2, CCNA1, BRIP1, UVRAG, RPA4, SUMO3, PNKP, DNMT1, RPA2, ELOB, DCLRE1B, PINX1, TADA3, RRM2B, ERCC4, MPG, SMC3, MDM2, CUL5, RFC1, PARP1, DDB2, ATF2, APEX1, PMS2, PER3, TOP2B, POLR2I, ANKRD52, NHEJ1, TDP1, POLD3, SMARCA4, ALKBH1, HUS1B, CSNK1D, DAXX, MLH1, NUDT1, SLX1A, ERCC5, ARID2, CCNB3, NBN, ERCC1, UBC, ANKRD28, UBE2A, UBE2B, UNG, EYA1, ERCC6, NEIL3, POLR2A, GAR1, ERCC2, PPP4R1, SETMAR, HMGB1, COPS7A, PER1, UBD, XPA, FEN1, TREX2, RPS27L, NFATC2IP, RNF4, XRCC6, RFC3, SMC6, SETX, HES1, CETN2, CCND1, NTHL1, NOP10, MNAT1, MYBBP1A, RNF168, CIB1, IP6K3, APEX2, BLM, MDM4, COPS8, KAT5, NSMCE4A, RBBP8, TREX1, CDC5L, RAD51D, RRM1, NCAPG2, CRY1, POLM, GTF2H3, CSNK1E, MPLKIP, MUTYH, UBB, RECQL4, FAAP100
